Paper: PMC10647001
Gene lists read by software from the paper's tables and supplementary files (Rummagene). Names were converted to human gene symbols, whatever the organism studied; row order is not kept.

Column: ACN3-10-2025-s001.docx-0-Unnamed_0
Caption: (including CHIT1 but not NEFL) and these were further interrogated (Fig. 1F and Table **S1**)  Table S1  Click here for additional data file
Genes (196): A1BG, ABI3BP, ACAN, ACVR1B, ADAM10, ADGRB1, ADGRG1, ADO, AFM, AHSG, AMBP, AMY2B, ANG, APCS, APOA1, APOA2, APOA4, APOC2, APOC3, APOD, APOH, APOL1, APOM, APP, ATP1B1, AZGP1, BASP1, C1QTNF3, C1RL, C2, C3, C5, C6, C8A, C8B, C8G, C9, CACNA2D3, CADM2, CAMK2A, CAP1, CAPG, CARTPT, CBLN2, CBLN4, CCDC18, CCL14, CD163, CD300A, CD84, CDH1, CDH13, CDK5RAP2, CFB, CFH, CFHR1, CFHR2, CFI, CHGA, CHIT1, CHL1, CLMP, CLSTN2, CNTNAP2, CP, CPB2, CPN1, CPN2, CRISP3, DST, EFNA1, EFNA3, EFNB3, ENPP5, EPHA10, EPHA4, EPHB6, ERAP1, F12, F13B, FCGBP, FCGR3A, FCN3, FETUB, FGA, FGB, FGG, FRZB, FSCN1, GAP43, GC, GDA, GFRA2, GPLD1, GPNMB, GRM1, HABP2, HBA1, HGFAC, HPX, HRG, HS1BP3, HS6ST3, HSPA8, ICAM5, IGF2, IGFALS, IGFBP6, ISLR2, ITIH1, ITIH2, ITIH3, ITIH4, KIF4A, KLKB1, KNG1, KRT2, LBP, LCAT, LCN2, LCP1, LINGO1, LRG1, LRP1B, LUM, LY6H, LYZ, MDGA2, MDH2, MIA, MST1, NEFL, NEFM, NELL2, NGFR, NICOL1, NOXA1, NPTX2, NPTXR, NPY, OPCML, ORM1, ORM2, PARD3B, PCDH7, PCSK1, PCSK2, PDGFB, PGLYRP2, PIANP, PLG, PNOC, PON1, PPP5C, PTPRN2, QPCT, QSOX2, RBP4, RNASE4, RTN4RL1, SAA4, SCG2, SECTM1, SELENOP, SELL, SERPINA10, SERPINA3, SERPINA4, SERPINA5, SERPINA6, SERPINA7, SERPINC1, SERPIND1, SERPINF2, SERPING1, SERPINI1, SEZ6L, SLITRK1, SLITRK5, SNED1, SOD3, SST, TAFA1, TAFA2, TCN2, TF, TGFBI, TIMP1, TMEM132B, TMEM132D, TPD52, UBA52, VGF, VSTM2A, VSTM2B, VTN

Column: ACN3-10-2025.nxml--Protein
Caption: 20 proteins ranked by mutual information score from this analysis are shown in Table **3**  Top 20 ranked proteins used in the mathematical model for ALS disease progressionSERPINA4CNTNAP2SERPINF2HPXFETUBAPOA4HABP2CPKNG1SERPINC1A2MEFNA3TCN2F12C2CPN2KLK6AMBPCDH13TGFBI
Genes (20): A2M, AMBP, APOA4, C2, CDH13, CNTNAP2, CP, CPN2, EFNA3, F12, FETUB, HABP2, HPX, KLK6, KNG1, SERPINA4, SERPINC1, SERPINF2, TCN2, TGFBI
